Source: Rummagene, which extracts columns of genes from supplementary tables. Genes are given as human symbols even where the study used another organism, and not in the table's order.

Genes (29): SNAP25, NRCAM, GABRA5, GABRG2, FOXP2, NLGN4X, GRIN2B, HOMER1, AVPR1A, DRD3, MECP2, NRXN1, GRIK2, NRXN2, HTR2A, PTGS2, GRM7, GRIN2A, NLGN4Y, CHD8, CX3CR1, CHRNA7, BDNF, CACNA1G, OXTR, PTCHD1, SLC6A4, DLG4, CNTNAP2
Column: 98468.nxml-Table_1-Gene_symbol

Paper: PMC11438927
